Paper: PMC8124588
Source: Rummagene, which extracts columns of genes from supplementary tables. Genes are given as human symbols even where the study used another organism, and not in the table's order.

Column: ijms-22-04935.nxml--TF
Caption: Transcription factors that target receptors or mediators involved in anaphylaxis has been summarized (**Table 1**)  Transcription factors relevant to IgE-dependent anaphylaxis and their targets or mechanisms describedGATA1GATA2GATA3STAT1STAT3STAT4STAT5STAT6MITFTFE3TFEBPU.1
Genes (11): GATA3, GATA2, STAT1, STAT3, STAT6, TFE3, GATA1, MITF, STAT4, TFEB, SPI1
